Paper: PMC12531427
Gene lists read by software from the paper's tables and supplementary files (Rummagene). Names were converted to human gene symbols, whatever the organism studied; row order is not kept.

Column: CAC2-45-1203-s001.xlsx-Table_S11-Unnamed_1
Genes (43): ADAM17, AGRN, ANXA5, APOC1, APOD, ARSA, B4GAT1, BAX, C1QA, CCL2, CCL5, COMP, CPA4, CPNE1, CSF1, CXCL1, DNAJB11, DNAJC9, GBA1, GC, GPX4, IL1B, IST1, LDLR, LOXL3, LTBP4, MINPP1, MMP9, PFN2, PLTP, PRCP, PRELP, PTTG1IP, S100A14, SBSN, SCAMP3, SIL1, TBC1D15, TEX101, THBS3, THSD7A, VASN, VPS4B
